Paper: PMC8093637
Source: Rummagene, which extracts columns of genes from supplementary tables. Genes are given as human symbols even where the study used another organism, and not in the table's order.

Column: fcell-09-665364.nxml--Id
Caption: riskScore = 0.017∗PTTG1IP + 0.037∗ARL4C + (−0.194)∗PSMD12 + 0.015∗SEC61G + 0.158∗CARS2 (Figure 4C and **Table 2**)  Multivariate COX regression analysis results of model genesPTTG1IPARL4CPSMD12SEC61GCARS2
Genes (5): ARL4C, CARS2, PSMD12, PTTG1IP, SEC61G
